Paper: PMC7814551
Source: Rummagene, which extracts columns of genes from supplementary tables. Genes are given as human symbols even where the study used another organism, and not in the table's order.

Column: 12967_2020_2698_MOESM11_ESM.xls-p_value-Tag; 12967_2020_2698_MOESM11_ESM.xls-r_value-Tag
Caption: S2. Corrgrams were derived based on pearson value between DEGs (Fig. 1e, Additional file **11**)  Additional file 11: Table S8. Pearson value between DEGs
Genes (6): IFI27, OAS1, IFI44L, IFI44, IFI6, EPSTI1

Column: 12967_2020_2698_MOESM13_ESM.doc-0-geneName
Caption: removed, basing on clipExpNum from large-scale CLIP-Seq data of the TargetScan database (Additional file **13**)  Additional file 13: Table S10. miRNAs interact with circRNAs Table S11. miRNAs interact with lincRNAs
Genes (29): ZFYVE26, ABCF2, CSDE1, DDX17, XBP1, ZNF460, INSIG1, ACTG1, HSP90AB1, BTG2, APP, DICER1, RPLP0, KPNB1, MYC, CAPNS1, FTL, ADSS2, ABHD17C, PFN1, TNRC6A, TMBIM6, CTNNB1, LDHA, NUP43, TNPO1, PRSS23, KLHL28, SET
